Paper: PMC11052319
Source: Rummagene, which extracts columns of genes from supplementary tables. Genes are given as human symbols even where the study used another organism, and not in the table's order.

Column: metabolites-14-00224.nxml-Table_2-Target
Genes (16): FYN, PTPN11, MAPK3, PPARA, EGFR, ITGAV, PTPN6, NR3C1, LCK, IL6, ITGB1, PRKCA, MAPK1, RARA, DLG4, ESR1
